Paper: PMC7545140 (part 1 of 3)
Gene lists read by software from the paper's tables and supplementary files (Rummagene). Names were converted to human gene symbols, whatever the organism studied; row order is not kept.

Column: supp_gr.252106.119_Supplemental_Table_S9.xlsx-Supplemental_Table_S9-Unnamed_2
Caption: Supplemental Material
Genes (61): COL19A1, FAM47E, YJU2, ACER3, ERBB4, CEACAM16, GARRE1, DNAJC11, EPRS1, KCNAB2, CCDC57, CRMP1, CACNG3, AUTS2, DDX6, SMYD2, AXDND1, BMP8A, TMX1, SAMD14, AKT3, ARHGAP10, PACS1, ADAM9, MACROD1, GRXCR2, AFTPH, EPC2, EFTUD2, EEFSEC, CHRM3, FBXL20, GATAD2B, SCN2A, RNGTT, CPT1A, RAD21, CLBA1, VPS13D, DNAJC18, MEGF8, DDX1, MAGI2, NBAS, MED1, ASTN1, ANO6, ARSF, RPS25, CFAP70, NIM1K, CWC27, CYP4Z1, BIVM, PMF1, KANSL1, DLG2, GABRB1, ANKRD11, ASH1L, AKAP8L

Column: supp_gr.252106.119_Supplemental_Table_S9.xlsx-Supplemental_Table_S9-Unnamed_3
Caption: Supplemental Material
Genes (61): WASL, RNF2, MMAB, PARP1, RERE, ENO1, SHANK2, TRAPPC4, FGF14, POU2F2, SLC6A18, MYO1D, TP53BP2, NLGN4X, RBM27, LINGO2, ASAH1, PRKCB, PLXNA2, EHBP1L1, SMC6, OTUD7B, SNTB1, ST8SIA4, VANGL2, SH3GL1, NBAS, MRPS16, TTYH2, SART1, SMG5, MYCBP2, FOXR1, STK39, NSD1, SCN2A, SCYL1, SCARB2, PRKN, PRKCE, SGCA, SSH2, PBX1, CALCOCO2, EFTUD2, JAKMIP1, SYAP1, ZFP69, CEP89, ZC2HC1B, UNC13A, DBX2, PRPSAP2, NPLOC4, SEMA6C, IGFN1, MFF, RAB7A, SPIRE1, DCLK2, MSH2

Column: supp_gr.252106.119_Supplemental_Table_S9.xlsx-Supplemental_Table_S9-Unnamed_7
Caption: Supplemental Material
Genes (59): LINGO2, NPLOC4, GRXCR2, PMF1, SHANK2, COL19A1, PRKN, NBAS, CEP89, DDX6, RNGTT, POU2F2, CRMP1, ASAH1, PRKCE, UNC13A, DNAJC11, AKT3, CYP4Z1, ENO1, CWC27, AUTS2, VPS13D, OTUD7B, ASH1L, PACS1, ANKRD11, MACROD1, GABRB1, DBX2, RAD21, SEMA6C, YJU2, SAMD14, GATAD2B, ACER3, SCARB2, EEFSEC, MRPS16, AXDND1, SLC6A18, SCN2A, ERBB4, DLG2, ARSF, RPS25, PBX1, TMX1, EPC2, KCNAB2, SCYL1, FGF14, ARHGAP10, ASTN1, EHBP1L1, ST8SIA4, PRKCB, SMYD2, BMP8A

Column: supp_gr.252106.119_Supplemental_Table_S9.xlsx-Supplemental_Table_S9-Unnamed_12
Caption: Supplemental Material
Genes (62): RBM27, KANSL1, RNF2, CLBA1, ADAM9, CALCOCO2, NLGN4X, WASL, PLXNA2, SPIRE1, AKAP8L, DCLK2, MSH2, MED1, SSH2, MEGF8, MAGI2, SMG5, MFF, CFAP70, FAM47E, CPT1A, SH3GL1, AFTPH, SNTB1, CCDC57, EPRS1, ANO6, CEACAM16, NIM1K, SART1, EFTUD2, PARP1, ZC2HC1B, BIVM, RAB7A, FOXR1, TTYH2, SCN2A, IGFN1, ZFP69, STK39, PRPSAP2, VANGL2, SMC6, CHRM3, NSD1, MYO1D, RERE, DDX1, MMAB, TRAPPC4, SYAP1, CACNG3, TP53BP2, SGCA, DNAJC18, FBXL20, GARRE1, MYCBP2, JAKMIP1, DLG2

Column: supp_gr.252106.119_Supplemental_Table_S6.xlsx-shortlist_supp_6-Unnamed_1
Caption: Supplemental Material
Genes (50): AGBL4, RBFOX1, CCSER1, KHDRBS2, RERE, CDH18, FCHSD2, ALK, EYS, MAML3, FOXR1, DLG2, MACROD2, MAGI2, ASIC2, ROBO1, NBEA, CAMTA1, SLIT3, DPYD, EFTUD2, ZFHX3, CACNA2D3, NUMA1, ELMO1, CDKN2A, EPB41L4A, ANKS1B, ANK2, KANSL1, LSAMP, MYCN, KCNIP1, PTPRN2, CNTNAP2, LINGO2, PTPRD, RBMS3, PLXDC1, PACS1, NRXN1, ENOX1, ATRX, MARCHF11, TENM3, SHANK2, CTNND2, AUTS2, TERT, MYO1D

Column: supp_gr.252106.119_Supplemental_Table_S5.xlsx-Supplemental_Table_S5-Unnamed_4
Caption: Supplemental Material
Genes (957): TMEM145, RANBP17, HDAC9, AP3B1, SCN3A, ERGIC1, LRRFIP2, GON4L, INSR, CAMK4, RRM2, CYTH1, SIL1, RPL37A, SMC6, DPPA2, SLC13A2, KCNIP4, ACACA, RIGI, DDX1, RSRP1, IL15RA, KCNMA1, CADPS, ARHGEF3, DDAH1, DNAH17, VPS4B, WASHC3, NT5C1B-RDH14, AKAP8L, COASY, MLC1, MAP2K4, SPHKAP, NBEA, ACYP2, ZNF787, PRKG1, SLC9C2, SLC25A25, MYCN, VPS13D, BRCA1, JMJD6, RAB10, COL22A1, CLVS1, HPCAL1, CEP89, PDPR, FANCL, MS4A4A, RPH3A, DNAH2, APBB2, UBE2L3, LRTOMT, DNAJB13, BIRC6, ERAP1, DHX15, SERPINB6, GCH1, EPB41L4A, ZNF30, DENND1B, UNC93B1, TCP11, KHDRBS2, TEDC1, NLGN4X, FCHO1, IL1RAPL1, SUPT6H, FZR1, MYT1L, KCNAB2, ZNF277, PCF11, AKAP10, TMCO1, SLC12A7, MARK1, ITSN2, AKT3, MEI4, FOCAD, SPMAP2, PRKACG, INO80D, NIPBL, PAM, DNAH14, GATAD2B, TDRD9, PTK7, TUT4, SLC6A3, ZBTB20, EPC1, KSR2, TMEM151B, ZC3H11D, ANKRD34B, LINC02210-CRHR1, KLC4, FLACC1, NF1, REDIC1, VSNL1, NAP1L4, STK39, PADI2, RASGEF1C, TEAD3, VAT1, INPP5A, DNAJC16, HDAC2, GALK1, CORIN, CTDSPL, GAB2, SEZ6, GALNT18, CHD9, CYFIP2, GABRB1, MYCBP2, AMY1C, INHBC, PARD6G, DDX6, GOLPH3, LAMA4, APC, CEP44, HAL, OTOF, MAPK9, MRPL40, NRG1, ZMIZ1, ERCC6L, RRP15, ARHGAP23, ASTN1, PRKCB, CAMK2B, GABRG3, SYN2, LRRC49, MGRN1, ABCB5, TMEM62, ZNF500, CADM2, SLC12A3, ANKRD24, CACNA1C, PSD3, VPS8, EVPLL, KRTAP1-1, ASIC2, CORO7, CCDC30, SEMA5A, ANKRD30BL, SV2B, DLC1, ATXN7L1, GRID2, TTYH2, ATP6V0A1, RUFY1, SKAP1, SMG6, PC, MROH2B, MAP7D1, BMP8A, WASL, PPIP5K1, PTPN14, RAD51B, FIGN, WDFY4, GSK3A, ENO1, CLN8, RGL1, MYOT, SH3PXD2A, CPNE4, DMXL1, NAALADL2, QDPR, CFAP20DC, EYS, SHQ1, ZBTB44, GRIK5, EBF1, RBFOX1, SLC35E2B, MAML1, MROH8, CACNB2, ELAVL2, PTPRD, TRIM23, ALK, FRMD4A, IL10RA, ARHGEF5, KLF11, AGBL4, SLC25A21, SH3YL1, ITPR2, ATP8A2, CTNND2, RNF130, FNDC3B, SUCLG2, PDE11A, CDK5RAP3, SMYD3, DENND4B, FAM47E-STBD1, SFXN5, SEMA3D, GTF2F2, CACNA1D, ADAMTS9, CORO7-PAM16, SNX10, EMC1, EXT1, BIVM-ERCC5, NADSYN1, CARMIL1, ZNF346, HDGF, CDH18, NET1, POLR3G, MSH3, CCDC137, ABLIM3, TELO2, PRKN, LHFPL4, C2orf92, TRNAU1AP, NPEPPS, SCFD2, CAPG, NUP35, GRIK3, PAPOLG, SLC25A30, RPS6KC1, BORA, NKAIN3, ELAVL3, MACROD2, XKR4, THAP4, XRCC4, BTNL3, MYLK, CLPTM1L, PDLIM5, ADGRL3, ZNF407, SAMD13, TCTN3, WWOX, ZFP69, LHCGR, C6, CHST11, NISCH, ELAVL4, RIMKLA, ACER3, EPRS1, LIFR, OR1L4, RHOT1, SNTB2, FAM222B, TERT, ZNF675, JHY, NR2E1, TMEM82, PACS1, SEMA4F, MUC16, DPYSL4, PCCA, PXK, ADAM17, MAGI2, NUTM2D, LRMDA, PDE8B, PACRG, HACE1, PRAMEF6, TMEM174, IFNA17, ZNF670, ACR, MAP4K3, JMJD1C, DMRTA1, SH3GL2, SSH2, PRKAA2, APAF1, FBXL20, ATP6V0E1, LINGO2, MASTL, PCSK2, SLC5A9, IKZF3, NRDC, ERBB2, FAM114A1, CCSER1, ARHGEF16, EYA2, DENND4C, SLC2A5, RASA1, GPBP1, MAX, JADE2, IQGAP2, WAC, FGF14, BEND4, TENM4, WIPF2, ADAP2, HIVEP3, TMPO, FLOT2, SART3, ADAMTS6, B4GALT7, EPN2, LMO1, NSMAF, NBAS, CAMTA1, SLTM, ST7, ADAMTS19, EHBP1, GREM2, KIAA1217, RBM27, PLB1, DHX35, TMX1, ZFYVE16, ROBO1, NDUFS4, SEMA6C, TRAF5, SMCHD1, PLEKHA7, VPS50, PRIM2, GPR176, SETD7, MOGAT2, CDC73, ERBB4, ZDHHC11, CASZ1, THSD7B, PRELID2, ENAH, SLC25A34, SRI, SLMAP, PLXNA2, FBXO42, SLC19A2, NADK, ZFP2, CCDC50, DPYD, DOCK2, ANKH, TRMT61B, PMF1-BGLAP, TBL1XR1, CCND1, ERC1, KCTD16, FCRL5, STXBP5L, TCAF1, CEP120, KCNN2, C1QL1, COL19A1, AMY2A, USP53, PHF20, SCAF4, MED1, SH3GL1, DEFB108B, HADHA, UBE2Z, CAPSL, FSTL3, CLIC5, RASGRF2, CEP350, MYO1E, ANKRD50, PLEKHM1, EXT2, BTNL8, USP29, SLC38A11, STRADB, COA3, MROH9, PCDH1, PRAP1, PTPRN2, RETREG1, SLC16A4, MCC, SMYD2, ZNF287, HYDIN, MAML3, SLC22A24, JAKMIP1, FBXL7, ZC3H18, ATAD3B, STXBP6, EP300, SLC6A18, ANKRD31, SMN1, RPRD1B, STPG4, HARS1, TIMM23B, SPDYA, UNC13A, ARID1B, SERINC5, CCL28, SAMD4A, TMEM143, SLC24A2, GOSR1, HSPA4L, AKR7A3, TAOK1, ATP2B4, SKAP2, PDE4D, PTPN13, CCDC85A, ATP8A1, SP6, GOLGA8B, ADAMTS2, WNT3, NFASC, CBX5, C8orf88, IGFBP4, KLF12, NWD2, ACBD6, IGF1R, CTNNA2, TNC, DAB1, XPO7, BMPR1B, TAF15, SART1, EML5, ANKRD11, CTXN3, ITGA8, P2RY12, SPATA6L, KANSL1, C19orf53, HMGCL, BTBD18, CEP170, ZMYM5, BANP, PPM1B, RNF121, TMEM40, ANKS1A, JAKMIP2, SLC6A19, MED12L, NKD2, GOLGA8S, KMT2E, AP3S1, AK1, NBDY, COA1, ADARB2, NACA, SWAP70, ASTN2, STK32C, HTR4, IL40, ST8SIA4, ZFPM2, MAST4, HSD17B4, MRNIP, KRTAP5-10, SLC35E1, PMF1, MREG, MUC19, MRI1, SCMH1, SHANK2, CCSER2, FAM89B, CEACAM16, FBF1, PGA5, TANC2, NFATC3, CD209, CERS6, RGN, ABTB3, TEFM, CHD5, AHRR, TTC34, KCNQ5, CORT, ZFR, SLIT3, USP49, FABP6, TAF1A, FSTL4, ANKS1B, PHF12, SCARB2, WDFY3, TMEM106A, PHF19, ITPRIP, BTNL9, LSAMP, C5orf34, CD96, CLIC4, ABCG4, CDK14, TMTC3, RAI1, CENPS-CORT, RIN3, DLGAP1, KIR2DS4, TPPP, NHSL2, CDK6, SYN3, SLC14A2, LPCAT1, GTF2H2C, PCDH15, GGNBP2, SYNPR, MCM9, COPG2, HEATR6, HNF1B, THEMIS2, SDR9C7, USP17L10, HMGB1, SIPA1L1, CHURC1, TBC1D3, FAM47E, TENM3, MED24, MTCH1, ZNG1F, CA13, FGF13, SRGAP2, MGST2, BRAP, BEND3, SNX13, CNN1, GLYR1, MFSD8, DMD, GOLGA8A, KCNB2, RASGRP4, CYRIA, PDE6B, WNK4, CCDC200, MYO1D, RAB5C, CNEP1R1, TSPOAP1, SCARB1, AVIL, F2RL1, KPNA4, TEC, RYR2, TRAPPC13, PRR19, ZFHX3, CDH12, KCNH8, TXK, MEIS1, SLC24A4, ASB13, DIAPH2, EBF2, TRAPPC12, SLFN13, HORMAD1, DLG2, WDPCP, NUBPL, MMAB, MACROD1, ELAPOR1, NIM1K, ZSWIM6, PLEKHD1, KIAA0319, HTT, RGPD2, GBP7, TMEM50A, FABP5, FAM76A, CDH13, XDH, OR2T34, STON1-GTF2A1L, SPIRE1, GLI2, RNF149, MRPL45, XPR1, CEP68, LNPK, SLC39A11, MAGI3, NID1, GRIN2A, VAT1L, CROCC, ASAP1, SPOCK1, H2BC18, GRAP, SLFN11, GRM8, HIRA, ANO4, NT5C1B, PIAS4, MAGI1, SRRM4, OTOP1, MMP16, GATA3, EFTUD2, CMBL, BCAS3, RERE, PECR, PIBF1, KLHL29, CTNNBL1, FBXW4, LHFPL3, CALCOCO2, MIPOL1, SLC7A6OS, SORBS1, EFCAB7, MAPK10, PLXDC1, PKP4, DPH5, RAPGEFL1, PRKCQ, CHURC1-FNTB, ADGRE3, TRIP13, SH3RF2, XKR8, MTMR3, CSNK1G1, BIVM, UNC45B, HK2, SGCZ, MBLAC2, CACUL1, OTULIN, ARL17B, OPN1LW, CWC27, ELMO1, TRPM5, SRGAP1, MPP7, GABRA2, KCNIP1, POFUT2, DLGAP2, MSH2, ELL2, PPFIA1, AK2, PACS2, AATF, CEP85L, ANKRD17, DIP2C, MALRD1, SPRED2, PRKCA, TIMP4, AP2A2, CRAMP1, TSHR, SYT1, TYR, PSPC1, ANKRD44, FHIP1B, CNTNAP2, TBC1D3B, ENOX1, OTUD1, CERT1, ACE, REV3L, FER, PCDH9, METTL15, UBASH3B, CNTN2, DISC1, CMC1, NRG2, HNRNPH3, ATXN1, ADORA1, TFB2M, ZIM2, PDZD2, HDAC1, STK32A, COL6A2, OMG, KMT2A, TNPO1, FAM168A, RAB7A, VRK2, NSRP1, CNTD1, PTH, CPLANE1, DDI2, ARHGEF33, ABR, HECW1, GABRB2, KIF1B, LCOR, GFRA2, PALLD, NSUN2, MCTP1, TBC1D3G, NRXN1, TTLL6, SHCBP1L, PSG9, PRKAG2, PDZK1, ATG2A, PTPRS, SEMA6A, PGM5, STAC2, SOX5, DPH6, MTIF2, TRIM59, TENM2, CHRM3, NSD1, PDE1C, KANK4, RNF167, ZNF718, NLK, OLFML1, TMEM131, LRFN4, NWD1, PPARD, WWC1, PLEKHG4B, GARRE1, CLK4, NCOA5, HSD17B7, PTPN23, MTAP, ARHGAP10, UBN1, FAM193B, TLL2, ARL15, CDH8, ARHGAP21, ODAD4, TMEM128, PIN4, SLC22A25, EEFSEC, RAB6A, SDC1, DHRS13, ADAM15, DACH1, NCOR1, PSG4, PARD3B, RFFL, ADAMTS8, LRRC63, ZNF367, CUL4B, CAPN13, NGF, GNL3L, PHC3, NEK8, SMIM7, ADGRG2, SP140L, TLK1, EFCAB5, POLN, SCYL1, DAG1, ZMYND8, CHMP2B, TMEM39B, ANK2, IARS2, SLC25A17, SMAD5, FOXR1, NOS1, NOL4, AVP, RBMS3, FCHSD2, WIPF3, RHOD, PPP6R3, RBMS1, NLN, CNST, ABCC3, RSRC1, NUMA1, TNFSF8, ODAD1, ZNF574, ADGRB3, PHF21A, MARCHF11, GPC5, FBXL2, ZNRD2, ING5, TOP6BL, KCNS3, ILF3, VPS54, CACNA2D3, JAKMIP3, AUTS2, FAM78B, CA1, CEP70, CYP4Z1, LRRC37A, ATRX, VWF, CDIP1, MTUS2, UBE2R2, BRF1, ARHGEF28, SYT2, TCF7L1, NDUFAF2, WDR7, INHBE, WDR17, ST6GALNAC6, ADGB, HSD17B3, CUL3, PTPRJ

Column: supp_gr.252106.119_Supplemental_Table_S5.xlsx-Supplemental_Table_S5-Unnamed_8
Caption: Supplemental Material
Genes (1740): SKI, LINGO2, TTC39A, MACF1, FOXN2, WWC3, GMCL1, CRYM, PEAK1, TTC7A, NTNG1, NPAS2, E2F7, SLC35F1, PAK1, PELP1, SPATA2L, SLC5A10, TRIT1, ABCA6, ZNF583, FHL1, B4GALNT2, GCC1, MAGI2, ADHFE1, SHISA6, ADGRB3, ANKS1B, KCTD5, CEP128, PHF20L1, SLC35F3, SUCO, ITPR2, C2orf15, GCNT2, SAMD4A, ARHGAP23, ZSCAN26, RPH3A, FOXP1, TMPRSS4, CHL1, RAB11FIP1, ADAMTS17, MAP3K3, ABCA4, SDC1, PRKCE, CHKA, STAP1, FANCA, LUZP2, GPR179, RASAL2, EXPH5, CRLF3, ARHGAP26, WDR35, AMZ2, SLMAP, EPN2, ARIH2, CNOT1, CHRNA7, CHD9, KRI1, DGKK, SRPK2, KDM4B, STH, FRMPD4, DDIT4L, RASGRP3, DLG2, UTP4, RFFL, HS3ST3A1, SPON1, GLI1, GRK5, ALCAM, CAPN8, MSI2, SLC4A8, CCDC102B, MACROD2, EXOC3L2, LONRF1, LHB, OSBPL9, ARHGAP5, SNTG2, PKNOX2, PLEKHH2, IRAK3, INPP5D, TRIM10, CACNA1D, MYO7A, CACNA1A, ZNF862, BMP8B, CABCOCO1, IKZF3, NRBP1, CHSY3, ANKRD44, AKAP14, NCKAP5, ALK, SLC25A21, SOX5, KIDINS220, MSANTD4, SEMA5A, LMO7, NXN, IGSF11, KLF11, DDHD2, NUDT9, POM121L2, UBE2Z, BCCIP, BRINP3, USP44, DPY19L3, CA5A, NFIB, MUC16, DENND1A, CDK19, LUZP4, PFN4, SLC6A3, TRPC6, PKD1L2, ETAA1, ATP5MG, MACROD1, MAP2, ZCCHC14, PABPC1L, RAPGEFL1, RAP1B, TRIM31, SLC17A4, WNK3, EP400, STK32A, CCDC7, TMEM132C, RFPL2, STAT3, PARP15, PPP1CB, DOCK3, ALMS1, KIF26A, TRIB2, SPINK5, TFCP2, JARID2, NCALD, PACSIN2, NYAP2, MYO16, FMR1NB, HAAO, EPAS1, DPP10, ARHGAP27, SYT14, ARMH4, CCN4, SPSB1, GRIK2, FGL1, SAP130, C2CD3, SLC8A1, PECR, HAX1, PRPH, FSHR, CHRM5, WDR43, ARHGAP24, FAM9C, CYP4F22, ZNF841, ADORA2B, ZNF536, ATXN1, TRIM22, STIMATE-MUSTN1, SPINK9, GHRL, GALNS, ZFPM2, MAML3, ACE, PHF3, STRN3, ANXA2, DHRS12, TMEM222, PPARGC1A, MAN2B1, NAP1L4, ARHGEF7, CCDC171, ZMYM2, ARID2, CNTN4, SYVN1, LENG8, STIM1, FAAP100, ZNF585B, ABCD1, JMJD1C, PRDM11, NEGR1, ZNF440, STAT5A, SSBP3, GPSM2, LY9, PPP2R5E, IFITM10, RYR2, EMP3, GYPC, RUFY3, MYOM3, MSRB3, AVEN, AFDN, RBMS2, MAP3K15, SLC35F5, DSG4, RCVRN, LIN28B, GPR158, NPEPPS, TSBP1, SMCHD1, FAM169A, DYTN, PKM, TXNL4B, PTPRM, WNT7B, CYP3A43, ZNF132, AFG1L, PAFAH1B2, RPS6KC1, STS, DEFB108B, LOXHD1, ASPG, TIMM23B, ZNF780B, CNOT3, HTR1F, CFAP251, PRSS23, TNRC6B, ATG13, LRPPRC, C6orf141, CDYL2, ARAP1, TBC1D5, KMT5B, ABRACL, TSGA10, IFNK, ACADSB, NADSYN1, ADAM2, PTPRS, ELOVL5, TTLL1, CHDH, VPS54, RMDN2, F13A1, CENPL, CDC42EP3, KCNS3, TPH2, SLIT3, PNPT1, BDH1, SMC6, SZRD1, ZNF292, HEATR9, GNAL, LYPD1, DDHD1, GLB1L2, MAP3K12, SMPD3, CCDC3, USP47, FGFR2, BNC2, ATL1, PXDN, JAKMIP2, GET1-SH3BGR, PAPLN, SNX14, VPS8, ZAP70, NIN, KAZN, SCAPER, EBF2, C5orf22, KIF26B, GIT2, YIF1B, RAP1GAP2, EZR, DNAH8, ABCC11, WASF1, GNA11, TADA2A, EFEMP1, RSPH14, NXPE1, NCOA4, VCF2, PPFIA1, STIMATE, LARGE1, SCMH1, STXBP5L, CHMP1B, TMEM132D, USP1, ADCY2, VRK2, ANKRD18A, CABP1, FBXO39, PRTFDC1, PGM2L1, BIN1, DNAH10, MAP2K6, INTS8, MSH2, SPAG9, SYN3, ANTXRL, DUSP16, CAMTA1, AP2B1, PDZRN3, KLHL29, SQSTM1, GRID1, UNC93A, NR4A1, MAPT, RBKS, NRG3, MECOM, SMARCB1, UGT2A1, SLC26A7, NCOA1, CLK3, CNOT7, BAZ1A, HTR1E, ZIM3, CEPT1, PRRG2, PPP4R4, MGST2, WBP11, CDK17, SLC1A2, ZNF75D, CHAF1B, CERT1, PITPNM2, EFCAB13, VPS13D, AGMO, PSME3, POTEA, NCBP2, SUZ12, DCAF7, ATP23, NKAIN3, CYP2D6, BMP8A, HSPBP1, FAM111B, TRAPPC12, DCP1A, CASD1, TENM2, NALF1, GLB1L3, MALL, PUS10, CORO2B, MXRA5, RYR3, CEP112, RAD51AP2, MYOZ2, PARVB, XIRP2, KIRREL3, ADI1, IL23R, PYGM, LCP1, HERC2, GET1, CTNNA3, TRIM67, NEK8, HECW1, ARMC5, MTMR3, VPS37B, PRPF40A, RIN3, PRDM14, ELAPOR2, ZNF813, COL22A1, KCTD21, SASS6, NRIP1, VCX2, RPRD2, DAGLA, SNTG1, NLRP13, UBXN2A, CDC42BPA, SUMF1, DIABLO, PRDM4, MBD6, CLCA2, CCNB3, DTNB, SLC6A18, GALNT14, FBN3, GMPR, MEF2C, ALAS1, LARP1, ARHGEF38, ASF1B, CD44, CPLANE1, HAUS6, SPACA5, P4HA1, TRIM4, OSBPL6, ACACA, FGF13, INPP4B, KLHL32, ZNF283, LOC100533997, ZFHX4, ADCY10, OR5M1, AARS1, PLPP3, ARHGAP33, AP4E1, CA10, INPPL1, CDH6, PRAG1, TNFAIP8, AK5, MTA3, CDK3, JADE3, CYS1, ATCAY, TSPAN18, ABHD16A, MAGI1, ANKRD13B, GSTP1, MSMB, ZNF703, ZNF534, TMEM117, CSMD2, SLFN13, CAMK2B, GABRB1, CHRDL2, TRAPPC9, UBA3, MOB3B, SYT16, PLPP4, DBF4B, TRPM3, ZBTB4, DPYD, ATP6V0A1, IQSEC2, ACTR2, TRMT9B, PHACTR1, SCN3B, DNAJC7, TDRD5, UNC5C, MAGI3, REEP5, RNF121, TLCD5, BPIFB1, DCAF15, HAP1, HSPG2, POTEE, ABCA12, KNCN, SCP2, CCR7, CRYBB1, RAPGEF3, FANCE, ARHGAP20, FRS2, ACSL6, SLC35E3, SART3, GREB1, LHCGR, BRCA1, DHX8, KRTAP5-9, CENPP, NELFA, ATP8A1, DNASE1L3, PTDSS1, ENPP6, NDST3, UBE2D1, FSTL5, VIT, SHISAL2A, EMP1, SELENOI, AGBL4, PDE1C, MELK, FTO, RGPD8, KRTAP4-2, DCAF5, DAB1, GPR39, CFAP97, CGB3, ZBTB10, IGSF3, TTLL12, GLDC, NISCH, RAB11FIP3, ATRNL1, ZIK1, GTF2I, WSCD2, TWSG1, STK39, PRDM8, STPG4, CTNND1, COQ10B, INTS4, FEZ2, ZNF182, CCDC178, PRICKLE1, SLC66A3, ZFAND4, ZNF804B, SOCS7, SLC7A11, XKR3, PROM1, SLC2A14, KIF5A, NF1, ZCCHC7, FCHO1, COL1A1, MAJIN, NONO, PSG8, ARPC2, CNTNAP5, UBE2E2, TRIM9, LGR6, USP37, SLC15A5, TAF1B, RBFOX1, IFT140, RAD51B, LRRTM4, SLC25A26, PTPRU, CSMD1, ADAMTS9, ANKMY1, PRH1, CMPK1, FAM91A1, MAGEA10, MRC2, ZNF441, ZNF326, PPP3CC, FMC1-LUC7L2, COL20A1, RNF144A, ASIC2, CACNA1I, HIC2, SYTL4, CTNNA2, ABLIM3, CD9, SLC39A14, ERMAP, SPOCK2, COL16A1, GRIA1, ZFYVE9, MYO15A, SPATA21, MEFV, RASSF8, WDR7, TLCD4, CACNA2D4, AATF, PGM1, CRMP1, RCAN2, CDH22, MTLN, COMMD10, CLMN, ZNF611, TUBB, TOP2A, COPS3, MARCHF1, ZNF763, PLAC8, APTX, GPN1, LHFPL2, LY86, HAS1, MYO18B, EPHA5, SUGCT, SOX11, CDK5RAP2, TLK1, MAP1LC3B2, PACRG, ANTXR1, CCL8, KCNIP1, TACC2, CAMKMT, ERN1, CARS1, RPGRIP1L, COL19A1, LY6G6F, CDIN1, UTP14C, SRD5A2, FIGN, MYO1D, HCN2, PPP1R37, UBE2D2, ITSN2, KCNQ1, PRDM10, COA1, FOXN3, MYO3B, FAM222B, NNMT, MMD2, MAGT1, TMEM132B, GRID2, TMEM51, FAF1, SGIP1, WDHD1, TNS4, PKN1, P2RY11, ZC3H8, NOB1, TMEM72, ESRRA, FOLR2, MVB12B, STRN, CNTNAP2, POLRMT, ANAPC15, HTT, MYL11, SYNGR3, CADPS, ZNF550, PODNL1, ZNF423, BRAP, CTBS, ZNF148, PDE11A, ZNF184, CDH26, ZYG11B, IL1R2, ZNF641, TTC28, DYNC2LI1, RARB, CACNA2D1, SLC9C2, OLFM4, KIF4A, RNMT, PLCB3, SPOCK1, SFMBT1, MYH15, PLAC9, TTC39C, YPEL2, LRP6, ANOS1, SYT3, HMG20A, HNF4G, FAM227A, PRCP, MORC4, CATSPERT, THTPA, ADH1A, CCDC107, UBE2N, CNRIP1, DHCR7, RLN1, COA7, ATRAID, FBXO11, CAPNS1, KCNK12, GCC2, RGMA, NSUN2, CRPPA, LGR5, ACLY, FYB1, OLR1, DPY30, PTPRN2, ZNF18, HOXB4, OPRD1, NCKAP1L, SLC39A11, TIA1, PPEF1, CCDC172, LIMCH1, ROBO2, STON1-GTF2A1L, GPATCH3, OR52B4, NAV3, LCLAT1, DSCAML1, EML6, MTAP, DISC1, NTRK3, ERI3, PHACTR4, PLA2G6, MEMO1, IDS, FAM162A, GRIA4, SLC25A46, PIGZ, HEPH, GAREM2, IL1RAPL1, NDUFB5, RCL1, RHBDD1, CD2, NUMA1, HAPLN1, SORCS3, GNAZ, SLC5A8, TBC1D22A, CCDC169-SOHLH2, GABRG3, MAP7, NBEA, SGCZ, GDPD1, IRS2, TRIP12, STYK1, ARMC9, LRRC8D, CELSR3, PIEZO1, KLHL11, SH3BGR, TPCN2, SLC35F6, SERPINA5, PRRC2A, PKP3, STAT5B, COL6A3, SEZ6L, AGL, CHD5, STX10, CLASP1, PLEKHA6, ZNF678, ADAM12, NXPH4, AP3S1, SASH1, ANO1, ZNF407, KMT2A, CDHR3, SLC47A1, SHANK2, MCTP1, CCDC169, ZNF207, WNT2B, SPATA6, MERTK, BTRC, RGS3, COX6B1, PKD1L1, HPGD, P2RY2, MPV17, KCNB2, NOCT, IRAG2, ACAD10, MEOX1, RUVBL2, ARRB1, LRTM1, TRHDE, PGBD1, PPP1R8, SLC1A7, METAP2, UBA1, NLRP11, WLS, CDH18, BRAF, MAOA, IRF8, ZNF468, TACR1, HP1BP3, MRPL37, LNPK, CDH12, THADA, CLMB, SYNJ2BP-COX16, PSME4, DCTN2, FCHSD2, RNF150, CREB3L1, INPP5A, RGS12, DFFB, KANSL1, STPG2, SCRN3, DLC1, BTBD9, DNAI4, CORIN, MBTD1, EPCAM, PELI1, SH3PXD2B, TRIM15, STOX2, DCC, LMF1, NOL4, TK2, YLPM1, SPTB, RAP1GAP, PBK, DNMBP, GJC1, PLXND1, FRMD4B, GRM5, CAPN5, GIP, SPDYA, VRK1, BABAM2, IER3, ROR1, WDTC1, ANXA6, FAM171B, GLI2, MTM1, GEN1, ATP6V1H, CDH13, KIAA2012, CDK14, TRPC3, KIF14, BCL11A, OR51B6, FCER2, ERC2, PCCB, ELAVL4, GOLM1, KMT2D, CFAP77, DOCK5, PHF20, APBB2, DMD, WDR37, RASL10B, SPAST, IL12RB2, CELF2, BTBD10, COX16, NDC1, CFAP299, ADCY5, SMAGP, VAV3, KPTN, PCYT1B, PTBP1, PRPF38B, CNTN1, SNX18, TOP3B, ITGB3BP, TAF7L, PLA2G4C, STXBP3, EHBP1, MAPK8, TUBA4B, EPHA6, ARHGEF17, GOLM2, CCDC30, SMARCE1, WDFY3, MYO19, OPCML, YTHDF2, DNAH12, SPACA3, SYT6, PRLH, PACS1, IL1B, MAPRE3, SLC44A4, LENG1, GRM4, UBASH3B, SVBP, GLG1, AR, TTLL11, TTYH2, SYNRG, GALNTL6, SPATA16, ERICH3, CLIP4, PRKX, SNCB, ALDH3B2, FBRSL1, ZFAT, ZRANB3, RSPH4A, IL4I1, RPE65, NR3C2, TMCC3, RALB, ZNF569, ODAD1, PRDM16, TOGARAM2, RNF220, MFSD2B, CARMIL1, ASB12, EME1, TMEM170A, SORT1, ODC1, IDO2, MED1, NSUN3, FBXL2, FBXL18, OLFM3, ZSCAN29, RGS18, ADAM32, AARSD1, STAT6, HADHB, SLCO4C1, TPRG1, MPRIP, OTX1, GNRHR, JAK1, VAT1L, SLC6A9, SLC25A17, ZNF664-RFLNA, OTULINL, HOOK1, ZNF444, DDX20, FER, DIP2C, RAI14, BBC3, LEMD3, CDC34, RAI1, KPNB1, FBXW10B, REXO2, WIPF2, RABGAP1L, UGGT1, PHF21B, FRZB, WNT9B, FSTL4, SLC17A1, RAB40A, UBAC2, DDX1, STAB1, VPS50, PIK3C3, TRPM1, TMC2, TAL1, OR4D1, SAXO1, HHAT, UNC79, HADHA, PGLYRP2, IMPA2, CRYL1, ADAMTS14, CIB4, DNAAF10, ZNF525, UTRN, PFKP, ZNF780A, TENM4, NTM, SLC17A3, GRB7, GRM7, SLC25A29, SP1, SAE1, PKHD1, KLF13, TERT, TTI1, PIGS, ANKRD27, UBE4A, FAM47C, TNRC18, CEP57, SDR42E1, ACYP2, ROR2, LUC7L2, NEK10, GPC5, SMYD1, ZNF704, TMEM63C, TAOK1, IFI44L, TEX101, EVC, MAPKAPK3, ARHGAP42, AP1S3, EDA2R, CSGALNACT1, SOCS5, SYCE1, BRSK1, PTPRG, NFYC, ACAD8, PER3, SH3D19, FZD3, HIF1A, SKAP1, LTBP1, CHST9, CCND3, RAB1A, EML4, SLC9B2, AKAP8L, TCF7L1, MPND, MICB, CCDC91, HMBS, BTBD3, RPS6KA6, FIG4, APPBP2, CTBP1, CC2D1A, BBX, EXOC4, ZKSCAN4, YPEL5, ARHGAP29, ERC1, DUOX1, SIPA1L2, TEC, HTR3D, CCDC85C, CDCP2, RP2, HS1BP3, ZBTB24, BLTP3B, CCL5, OR51B5, ATP11A, MMAA, BMP5, SCART1, PCSK9, NPHP1, KDM2B, UGT2A2, ASTN2, GRAPL, NLRC4, HECA, KRT17, ZNF749, LPIN1, SOX9, CHST15, OR2M7, HMMR, USP29, DIPK1A, CWF19L2, HOXB3, TMEM52B, CABIN1, RIMS3, ABCA10, DCHS2, PARD3B, KMT2E, UTP6, SLC20A1, C2, CCSER1, CEP350, ST6GALNAC5, MICALL2, BCAS3, CNTNAP4, INSR, CLPB, PLA2G7, STARD13, MARCHF9, C19orf38, MYRFL, CPAMD8, GCKR, BCL10, ATP10B, FKBP10, ZNF19, ANO9, NXF3, CUX2, DNAH2, AGBL1, PPFIA2, TAF3, ADAM23, PUM2, TMLHE, PPP6R3, PLXDC1, FPR2, MDC1, TNFRSF19, NHSL2, KCNH7, SULT2B1, PLEKHM1, ATMIN, RFT1, STX5, WDR5B, P3H4, HDAC9, SGCG, PUM1, BMP6, PCGF2, KIF2C, SLC7A3, TIAM2, BICRA, KCNJ6, SSTR3, GPATCH8, SHLD2, MTX2, PDE7A, BEST3, ANKRD53, GSE1, MARCHF3, PLEKHB1, SYN1, TMCO1, SHROOM4, MAP3K6, DNER, RBMS1, ANKRD17, GLRA3, SLC6A16, DIO2, NRXN1, MARCHF4, FLNC, PPM1K, ARID1A, TPTE2, MFSD8, MAD1L1, RRM2, EGFLAM, GJB6, ZBTB49, ELAVL2, TMEM108, TTC13, COG4, NEXMIF, EFTUD2, EPB41L3, SEPTIN11, SMS, MAST1, ZYG11A, PHF7, NSG1, TUBGCP4, NIPAL2, OPA3, CPED1, LILRB3, SLC9A9, ADGRG6, APOB, YWHAQ, TAFA2, ACOXL, WWOX, CASZ1, RADIL, APOL2, GIPC3, PLCE1, EXTL3, HABP2, MBTPS1, MSH5, COX10, PPAN-P2RY11, GFOD1, IFT81, MYCBPAP, SRBD1, TRABD2B, ACSBG1, SLC38A7, WNK4, PDE4D, GAB2, GLIS1, PYY, DSCAM, GHR, ADCY3, CAPN14, DBNL, RNF187, MGLL, IFI16, CLPTM1L, LINC02210-CRHR1, TNKS, NTRK2, PRH1-TAS2R14, PPHLN1, SYNPR, NSF, ACKR2, DNAI7, IL18BP, ACAD9, HAL, TTC27, B3GNT2, RBMS3, DLGAP2, RAB11FIP4, ZFHX3, CASC3, SAXO6, DIP2B, LRTM2, YWHAE, MYCN, FAM174C, PAWR, DEFB110, CCDC83, SYT1, GMEB1, MLX, TUT4, ZBTB46, COL24A1, HSD17B2, FHIT, SAMD12, L3MBTL4, RLN2, CCDC60, CAGE1, GBP6, UCP2, KRT28, TWIST1, FMN1, MCFD2, TAS2R43, PTGES3L-AARSD1, ACBD5, TAF1, SORCS2, NOL10, NOS1, DPRX, LRP1B, CTTN, ACBD6, ONECUT3, DDX3X, SLCO2B1, ZSWIM5, VSNL1, LDLRAD3, KLHDC4, UVRAG, LRATD1, SLC12A6, COX7A2L, DLG4, USP34, AKR1B15, CYP4B1, MAP4K3, ALAS2, MCC, ADARB2, RIMS2, TDP2, FOCAD, USP35, TMEM260, OTUD7A, CDK5RAP3, FGF1, TPO, CCND1, USP18, MYBPC1, LIMK1, PCDH7, IFT54, TPST1, COMMD1, DDAH1, CACNA2D3, SATB2, ECHDC2, ITGA11, DPP6, RXFP1, ALG1, TMEM178A, ADAM22, KHDRBS3, HS6ST1, RAB38, RHOT1, MAP4, HPCAL1, KLHL41, KCND3, SPC24, ADGRV1, PADI4, GAD1, DLL4, CNP, LRBA, CCDC177, ANK2, ALDH3B1, MRI1, NCAPD3, COX7B2, LASP1, PIK3C2G, KCNMB3, ASAP2, PHLPP2, CD33, ADD1, IMMP2L, ADGRE1, ECM2, RFTN1, TBC1D9B, FOSL2, SEMA3A, C5orf47, PRODH2, BTBD2, ACIN1, MAML2, LTBP2, LMTK1, CSTF3, PIP4K2B, SEMA3E, SRCIN1, CLIP1, VSTM2L, LRRFIP1, SLC30A9, WDPCP, SYNE1, ANKRD29, ARNT2, EIF4E3, NKAPL, TET3, RBP7, AAK1, UBR2, RSPO1, ZNF691, BCL11B, VTI1A, CAPN13, TENM3, PUDP, MBD5, POP1, CENPO, NARS2, COG5, KDM4C, RSF1, CNTN5, LCE5A, SYNE2, ADAP2, ABHD17C, COL4A6, TRIM49D2, COG3, LRRC4B, PRKN, XDH, TRABD2A, WDR12, AKIRIN1, MYO18A, KLRK1, NGF, GRHL1, EDEM3, TMEM74, SOS2, LDAH, DGAT2L6, KIAA0825, ROCK2, PCDH15, B3GALNT2, P2RX7, SUFU, AAMDC, CYRIA, PKD1L3, PDE3A, TLR7, EYS, FLI1, ZNF224, PDIA6, SARNP, STXBP6, PRRC1, GPRIN3, WWP2, ZNF385A, PLB1, CHMP4C, RSBN1L, ZNF577, BMPR1B, SPOCK3, SPECC1, EYA3, WARS2, RSPO4, OPHN1, POLE, RIC3, MSRA, KLRC4-KLRK1, BHLHE40, SORBS2, ARHGAP9, SMYD3, FAM228B, TMPO, ODAD4, STAC2, TMEM266, RBPJ, DNAJC5, FAT3, DNM2, SETD2, XKR4, LRTOMT, ARHGEF39, AUTS2, TMUB2, SYMPK, SRGAP1, CEACAM6, ABCA3, ZNHIT3, AJAP1, CFAP20DC, CLDN9, COL28A1, STXBP4, RTL8A, RIMS1, PLEKHG4, FANCC, AGAP1, ABTB3, MIDN, RAB31, TCAF2, CEP120, MFHAS1, CAMK2D, ARHGAP15, PRPF31, OSTM1, HDAC4, SLC30A7, SIN3B, TMEM120B, PTPRD, OMP, ZNF578, ASL, ARMCX4, NUDT7, BCAR3, ATP6V1C2, PLAAT5, AKAP1, PIAS3, AFF3, CNTN6, CD300C, C10orf88, NBAS, PTCHD1, PSMA8, GLUD2, JAM3, SHF, MPP3, CAPZA1, ASAP1, P2RY6, DCST1, LAMA2, NSD1, KLRF2, MTSS2, EFNB1, ENOX1, JAKMIP1, LRRC8B, LRP5, OSBPL5, HEG1, LIF, MMADHC, RSAD2, EFHC2, ADGRF3, HDAC8, ATP2A2, PSMC3IP, TRAK1, HTR3A, OR2L13, CPM, NDUFAF2, ZAN
